Paper: PMC8289438
Source: Rummagene, which extracts columns of genes from supplementary tables. Genes are given as human symbols even where the study used another organism, and not in the table's order.

Column: Table7.XLS-target_2-SOCS7
Caption: Click here for additional data file
Genes (1330): A2M, ABCB1, ABCD2, ABCE1, ABI1, ABI3, ABI3BP, ABITRAM, ABL2, ABRAXAS2, ACAP1, ACP5, ACSL5, ACSM5, ACSS1, ACTR2, ACTR3, ACVRL1, ADA2, ADAMDEC1, ADAMTSL4, ADAP2, ADGRE1, ADGRE5, ADGRF4, ADGRG5, ADIPOR1, ADIPOR2, ADK, ADM, AEBP2, AGAP2, AGO2, AGRN, AHCTF1, AHR, AICDA, AIF1, AIM2, AIMP2, AIPL1, AIRIM, AKAP5, AKNA, ALOX5, ALOX5AP, AMPD1, ANGPTL6, ANKIB1, ANKLE2, ANKRD23, ANKRD44, ANKRD46, ANKRD55, ANLN, ANO6, ANXA6, AOAH, AP3S1, AP4E1, APBB1IP, APOBEC3D, APOBEC3G, APOBEC3H, APOBR, APOC1, APOC2, APOE, APOL1, APOL2, APOL3, APOL6, ARHGAP15, ARHGAP21, ARHGAP25, ARHGAP30, ARHGAP31, ARHGAP45, ARHGAP9, ARHGDIB, ARHGEF18, ARHGEF6, ARID5A, ARPC3, ARRDC5, ASAP1, ASCC3, ASGR2, ATL3, ATN1, ATP2A2, ATP2A3, ATP8B4, ATRN, B2M, BACH1, BAG3, BATF, BATF2, BATF3, BCAP29, BCL2A1, BCL2L14, BEND4, BFSP2, BHLHE22, BIN2, BLK, BLZF1, BMAL2, BNC1, BNIP2, BORA, BORCS5, BST2, BTBD7, BTK, BTLA, BTN2A2, BTN3A1, BTN3A2, BTN3A3, BUB3, BZW1, BZW2, C11orf21, C16orf54, C19orf38, C1QA, C1QB, C1QC, C1R, C1RL, C1S, C1orf162, C1orf54, C2, C3AR1, C4orf50, CAB39, CACNA2D4, CALHM6, CAMSAP2, CAP1, CAPZA1, CAPZA2, CARD11, CARD16, CARM1, CARMIL2, CARNMT1, CASP1, CASP5, CASS4, CAV1, CAV2, CBLN3, CCDC141, CCDC69, CCDC88B, CCL13, CCL18, CCL19, CCL23, CCL3, CCL3L1, CCL4, CCL4L2, CCL5, CCL8, CCR1, CCR2, CCR4, CCR5, CCR6, CCR7, CCR8, CCRL2, CCT6A, CD101, CD14, CD160, CD163, CD180, CD19, CD1B, CD2, CD200R1, CD209, CD22, CD226, CD244, CD247, CD27, CD274, CD28, CD300A, CD300C, CD300LF, CD33, CD37, CD38, CD3D, CD3E, CD3G, CD4, CD40, CD40LG, CD48, CD5, CD52, CD53, CD6, CD69, CD7, CD72, CD74, CD79A, CD79B, CD80, CD84, CD86, CD8A, CD8B, CD96, CDCP1, CDH3, CDK6, CEACAM21, CEACAM4, CEBPZ, CELF2, CEP55, CERKL, CERS2, CETP, CFB, CFLAR, CFP, CHIT1, CHMP5, CHORDC1, CHUK, CIITA, CIMAP1B, CISH, CKAP2L, CLEC10A, CLEC12A, CLEC17A, CLEC1A, CLEC2D, CLEC4A, CLEC4C, CLEC4D, CLEC4E, CLEC6A, CLEC7A, CLEC9A, CLIC2, CLIC4, CLIP1, CLIP4, CLNK, CLPX, CMIP, CMKLR1, CMPK2, CNR2, COL6A5, COPS2, COPS7A, CORO1A, CORO7, COTL1, CPNE5, CPVL, CR1, CR1L, CRCP, CRKL, CRLF3, CRTAM, CSF1, CSF1R, CSF2RA, CSF2RB, CSF3R, CST7, CTLA4, CTNND1, CTSD, CTSO, CTSS, CTSW, CUL1, CXCL10, CXCL11, CXCL13, CXCL9, CXCR3, CXCR4, CXCR5, CXCR6, CXorf65, CYBB, CYBC1, CYP27B1, CYP51A1, CYRIB, CYSLTR2, CYTH3, CYTH4, CYTIP, DARS1, DBF4, DBH, DDX1, DDX18, DDX21, DDX47, DDX60, DDX60L, DEF6, DENND1C, DENND2D, DERA, DHX32, DHX58, DIAPH1, DKC1, DLEU7, DNAH8, DNAJB6, DNAJC2, DNAJC5B, DNAJC9, DNM1L, DOCK10, DOCK2, DOCK8, DOK2, DOK3, DPEP2, DSE, DSP, DTX3L, DUSP11, DUSP7, DYNC1I2, EBI3, ECPAS, EDF1, EFR3A, EGFR, EHBP1, EIF2S1, EIF3A, EIF3J, EIF4H, EIF5, ELAVL4, ELK3, ELMO1, EMB, EMG1, EMILIN2, ENPP2, ENTHD1, ENTPD1, EOMES, EPB41L3, EPHA2, EPSTI1, ERAP1, ERGIC2, ERO1A, ESF1, ESYT2, ETS1, ETV7, EVI2A, EVI2B, EVL, EXOC3L1, EXOC6B, FAM120A, FAM177B, FAM234B, FAM241A, FAM78A, FAM91A1, FASLG, FBXL18, FBXO6, FCER1G, FCER2, FCF1, FCGR1A, FCGR2A, FCGR2B, FCGR3A, FCMR, FCN1, FCRL1, FCRL2, FCRL3, FCRL4, FCRL5, FCRL6, FCRLA, FEM1B, FERMT1, FERMT3, FFAR4, FGD2, FGD3, FGL2, FGR, FKBP11, FLI1, FLT3, FLT3LG, FMNL1, FNBP1, FNDC9, FOLR2, FOSL1, FOXN2, FOXP3, FPR1, FPR3, FRMD6, FUT7, FYB1, FYN, G0S2, G3BP1, GAB3, GABARAPL1, GADD45G, GALM, GALNT3, GANC, GAPDH, GAPT, GART, GBGT1, GBP1, GBP2, GBP4, GBP5, GFI1, GHRL, GIMAP1, GIMAP2, GIMAP4, GIMAP5, GIMAP6, GIMAP7, GIMAP8, GLIPR2, GLS, GMFG, GMIP, GNA15, GNAI1, GNG12, GNG2, GNG7, GNG8, GNGT2, GNLY, GNPNAT1, GOLGA5, GOLT1B, GPBAR1, GPR132, GPR171, GPR174, GPR18, GPR183, GPR25, GPR31, GPR34, GPR55, GPR65, GPR82, GPR84, GPRIN3, GPSM3, GRAP, GRAP2, GRIN3A, GSDMC, GSDMD, GSTO1, GTF2H3, GTPBP4, GTSF1L, GYPC, GZMA, GZMB, GZMH, GZMK, GZMM, HAMP, HAPLN3, HAUS2, HAVCR2, HCK, HCLS1, HCST, HEATR1, HEATR9, HEBP1, HELZ2, HERC4, HERC5, HERC6, HERPUD2, HEXD, HIPK2, HK3, HLA-A, HLA-B, HLA-C, HLA-DMA, HLA-DMB, HLA-DOA, HLA-DOB, HLA-DPA1, HLA-DPB1, HLA-DQA1, HLA-DQA2, HLA-DQB1, HLA-DQB2, HLA-DRA, HLA-DRB1, HLA-DRB5, HLA-E, HLA-F, HLA-G, HMMR, HSD11B1, HSH2D, HTRA4, HVCN1, HYCC1, IARS1, ICAM1, ICAM2, ICAM3, ICOS, IDH3A, IDO1, IDO2, IFFO1, IFI27, IFI30, IFI35, IFI44, IFI44L, IFI6, IFIH1, IFIT1, IFIT2, IFIT3, IFIT5, IFITM1, IFITM3, IFNB1, IFNG, IFNL1, IGFLR1, IGLL5, IGSF6, IKZF1, IKZF3, IL10, IL10RA, IL12B, IL12RB1, IL15, IL15RA, IL16, IL18BP, IL18R1, IL18RAP, IL1A, IL2, IL21, IL21R, IL26, IL27, IL2RA, IL2RB, IL2RG, IL32, IL3RA, IL4I1, IL7, IL7R, IL9R, INPP1, INPP5D, INSL3, INTS13, IPCEF1, IPMK, IPPK, IQGAP1, IRF1, IRF4, IRF6, IRF7, IRF8, ISCU, ISG15, ISG20, ITFG2, ITGA3, ITGA4, ITGAE, ITGAL, ITGAM, ITGAX, ITGB1, ITGB2, ITGB7, ITK, ITM2A, ITPR3, ITPRIP, ITPRIPL2, JAK2, JAK3, JAKMIP1, JAML, JCHAIN, JMJD1C, KBTBD2, KCMF1, KCNA3, KCNAB2, KCNJ10, KCTD5, KCTD9, KDM5A, KDM5B, KIF14, KIF20B, KIF23, KIR2DL4, KLF10, KLF6, KLHDC7B, KLHL6, KLHL7, KLRB1, KLRC1, KLRC2, KLRC3, KLRC4, KLRC4-KLRK1, KLRD1, KLRG1, KLRK1, KMO, KRIT1, KRT6A, KTN1, LACTB, LAG3, LAIR1, LAIR2, LAMB3, LAMP3, LAP3, LAPTM5, LAT, LAT2, LATS2, LAX1, LCK, LCP1, LCP2, LEPROT, LGALS2, LGALS3BP, LGALS9, LILRA1, LILRA2, LILRA4, LILRA5, LILRA6, LILRB1, LILRB2, LILRB3, LILRB4, LILRB5, LIMD2, LIMS1, LINGO3, LPXN, LRRC25, LRRC8A, LSP1, LST1, LTA, LTB, LTN1, LUZP1, LY6E, LY86, LY9, LY96, LYL1, LYPLA1, LYZ, M6PR, MAFK, MAGOHB, MAP2K1, MAP3K14, MAP4K1, MAP7D1, MAPK1, MAPK6, MARS2, MASTL, MATK, MCF2L, MCMBP, MCOLN2, MEF2C, MELK, MEP1A, MET, MFN2, MFNG, MICAL1, MICALL1, MICB, MILR1, MIMS1, MIOS, MLF2, MLKL, MLLT10, MMP12, MMP19, MMP25, MNDA, MORC3, MPEG1, MPP1, MPZL2, MRC1, MRPL32, MRPL51, MRPS35, MS4A1, MS4A14, MS4A4A, MS4A4E, MS4A6A, MS4A7, MSR1, MTDH, MTPN, MVP, MX1, MX2, MYB, MYC, MYO1B, MYO1E, MYO1F, MYO1G, MYO7A, MYOF, MZB1, N4BP2L1, NAA25, NAA35, NAA38, NAMPT, NCAPD2, NCAPG2, NCF1, NCF4, NCKAP1, NCKAP1L, NCOA4, NCR1, NCR3, NDFIP2, NDRG1, NDST1, NDUFA13, NECAP1, NEDD4, NEK7, NFAM1, NFATC2, NFKB1, NFKBIE, NIBAN3, NIFK, NINJ1, NIP7, NKG7, NLRC3, NLRC4, NLRC5, NLRP3, NMI, NOC3L, NOLC1, NOM1, NOP2, NPC1, NR1H3, NR3C1, NRBF2, NRROS, NUB1, NUDCD1, NUDT15, NUGGC, NUP205, OAS1, OAS2, OAS3, OASL, OGDH, OGFR, OPN3, OPTN, OR2I1, OR52N4, OSBPL3, OSBPL8, OSCAR, OSMR, OTOA, OTOF, OTUD1, OTUD4, OTUD6B, OXNAD1, P2RX1, P2RX5, P2RX7, P2RY10, P2RY12, P2RY13, P2RY14, P2RY2, P2RY8, PABPC4, PANX1, PARP10, PARP12, PARP14, PARP15, PARP8, PARP9, PARVG, PATL1, PATL2, PCBP1, PCED1B, PDCD1, PDCD1LG2, PDE1B, PDE4B, PDE6G, PDSS1, PEAK3, PECAM1, PEX5, PGAM1, PGM2, PHB2, PICALM, PIK3AP1, PIK3CD, PIK3CG, PIK3R5, PIK3R6, PILRA, PIM2, PIP4K2C, PITPNB, PKD2L1, PLA1A, PLA2G2D, PLA2G4C, PLA2G7, PLAAT4, PLCB2, PLD4, PLEK, PLEKHF1, PLEKHN1, PLEKHO1, PLEKHO2, PLS3, PLXNC1, PML, PMM2, PMS2, PNOC, PNPLA8, PNPT1, POLR1B, POLR1F, POLR3G, POU2AF1, POU2F2, PPARD, PPFIA1, PPM1M, PPP1R16B, PPP1R2C, PPP4R1, PRAM1, PRC1, PREX1, PRF1, PRKCB, PRKD2, PRMT5, PRNP, PRPF40A, PSMA4, PSMA5, PSMA8, PSMB10, PSMB7, PSMB8, PSMB9, PSME1, PSME2, PSTPIP1, PTBP3, PTCRA, PTGDR, PTGDS, PTK6, PTPN11, PTPN12, PTPN22, PTPN6, PTPN7, PTPRC, PTPRE, PTPRJ, PUS7, PXN, PYGL, PYHIN1, RAB10, RAB11FIP5, RAB18, RAB1A, RAB22A, RAB33A, RAB37, RAB39A, RAB39B, RAC2, RAD50, RALBP1, RAMP3, RASAL2, RASAL3, RASGRP1, RASGRP2, RASGRP3, RASGRP4, RASSF2, RASSF4, RBAK, RBMS1, RBP5, RCOR1, RCSD1, REEP3, RENBP, RFTN1, RFX3, RGL4, RGS1, RGS13, RGS18, RGS20, RHEB, RHOG, RHOH, RIBC1, RIGI, RILPL2, RIMKLB, RINT1, RIOK1, RIPOR2, RNASE2, RNASE6, RND3, RNF166, RNF213, RNFT2, RSAD2, RSU1, RTN4, RTP4, RTP5, RUBCNL, RUFY4, S100A8, S100A9, S100B, S1PR4, SACK1A, SACK1B, SAMD3, SAMD9L, SAMHD1, SAMSN1, SARDH, SASH3, SCARF1, SCFD1, SCIMP, SCML4, SCO2, SCUBE1, SDAD1, SDS, SDSL, SEC23IP, SEC61B, SECTM1, SELL, SELPLG, SEPTIN1, SEPTIN10, SEPTIN6, SEPTIN7, SERPINA1, SERPINB1, SERPINB3, SERPINB4, SERPINB5, SERPINB9, SERPINE1, SERPING1, SETD3, SFMBT2, SFTPB, SGMS1, SH2B3, SH2D1A, SH2D2A, SH2D3C, SHFL, SIGLEC1, SIGLEC10, SIGLEC14, SIGLEC5, SIGLEC7, SIGLEC8, SIGLEC9, SIRPB1, SIRPB2, SIRPD, SIRPG, SIT1, SKAP2, SLA, SLA2, SLAMF1, SLAMF6, SLAMF7, SLAMF8, SLC15A3, SLC25A28, SLC25A32, SLC2A1, SLC2A5, SLC31A2, SLC38A2, SLC4A1AP, SLC6A12, SLC71A2, SLC7A1, SLC7A7, SLC8A1, SLCO2B1, SLFN12L, SLFN14, SLK, SMAP2, SMC3, SMNDC1, SMTNL1, SMURF1, SNAI3, SNX10, SNX20, SNX6, SOCS1, SOWAHC, SOWAHD, SP100, SP110, SP140, SPI1, SPIB, SPN, SPNS3, SPOCK2, SPRYD7, SPTLC1, SQOR, SRGN, SRP72, SRPK2, SSTR3, ST3GAL5, ST8SIA1, ST8SIA4, STAB1, STAC3, STAM, STAP1, STAT1, STAT2, STAT4, STAT5A, STK10, STK17B, STK24, STK3, STRAP, STRIP2, STX11, STX4, STYX, SUCNR1, SUN1, SUSD3, SYNE1, SYPL1, TAF1A, TAF1B, TAF2, TAGAP, TAOK3, TAP1, TAP2, TAPBP, TAPBPL, TASL, TASOR2, TAX1BP1, TBC1D10C, TBX21, TBXAS1, TCEA1, TCIRG1, TCL1A, TENT5C, TES, TESPA1, TFAM, TFEC, TGFA, TGS1, THEMIS, THEMIS2, TIFAB, TIGIT, TIMD4, TIMM23B, TIPE2, TJP1, TLR10, TLR4, TLR7, TLR8, TM6SF1, TMC6, TMC8, TMED5, TMEM106A, TMEM140, TMEM150B, TMEM156, TMEM176A, TMEM176B, TMEM185B, TMEM219, TMEM229B, TMEM244, TMEM248, TMEM273, TMEM43, TMIGD2, TMIGD3, TMOD3, TNFRSF10A, TNFRSF13B, TNFRSF14, TNFRSF17, TNFRSF1A, TNFRSF1B, TNFRSF4, TNFRSF8, TNFRSF9, TNFSF12, TNFSF13B, TNFSF14, TNFSF4, TNFSF8, TNIP3, TNKS2, TNPO3, TNRC6C, TNS4, TOX, TPK1, TPM3, TRAF1, TRAF3IP3, TRAFD1, TRANK1, TRAT1, TREM2, TREML1, TRIM14, TRIM21, TRIM22, TRIM24, TRIM69, TRPM2, TRPV2, TSHR, TSPAN32, TTC16, TTC24, TUBB6, TXK, TYMP, TYROBP, TYW1, UBA7, UBASH3A, UBD, UBE2D1, UBE2H, UBE2L6, UBE2Q2, UBE3C, UBQLN1, UBXN2A, UCHL5, UPP1, USP14, USP15, USP18, UTP4, VAMP5, VASH1, VAV1, VCAM1, VCL, VDR, VKORC1L1, VNN2, VPREB3, VPS26A, VRK2, VSIG4, VSIR, VTI1B, WAPL, WARS1, WAS, WASHC5, WASL, WBP11, WDFY4, WDR43, WIPF1, XAF1, XCL2, XCR1, XPOT, YAP1, YARS2, YBX3, YES1, YKT6, YME1L1, YRDC, YWHAG, YWHAZ, ZAP70, ZBP1, ZBTB32, ZC3H12D, ZEB2, ZMYND15, ZNF101, ZNF12, ZNF154, ZNF384, ZNF655, ZNF671, ZNF683, ZNF80, ZNF800, ZNF804A, ZNF831, ZNFX1, ZNRF2

Column: Table7.XLS-correlation-Prognostic_gene
Caption: Click here for additional data file
Genes (5): ANGPTL4, ICOS, ISG20, LTBR, SBDS

Column: Table7.XLS-correlation-Target
Caption: Click here for additional data file
Genes (1327): A2M, ABCB1, ABCD2, ABCE1, ABI1, ABI3, ABI3BP, ABITRAM, ABL2, ABRAXAS2, ACAP1, ACP5, ACSL5, ACSM5, ACSS1, ACTR2, ACTR3, ACVRL1, ADA2, ADAMDEC1, ADAMTSL4, ADAP2, ADGRE1, ADGRE5, ADGRF4, ADGRG5, ADIPOR1, ADIPOR2, ADK, ADM, AEBP2, AGAP2, AGO2, AGRN, AHCTF1, AHR, AICDA, AIF1, AIM2, AIMP2, AIPL1, AIRIM, AKAP5, AKNA, ALOX5, ALOX5AP, AMPD1, ANGPTL6, ANKIB1, ANKLE2, ANKRD23, ANKRD44, ANKRD46, ANKRD55, ANLN, ANO6, ANXA6, AOAH, AP3S1, AP4E1, APBB1IP, APOBEC3D, APOBEC3G, APOBEC3H, APOBR, APOC1, APOC2, APOE, APOL1, APOL2, APOL3, APOL6, ARHGAP15, ARHGAP21, ARHGAP25, ARHGAP30, ARHGAP31, ARHGAP45, ARHGAP9, ARHGDIB, ARHGEF18, ARHGEF6, ARID5A, ARPC3, ARRDC5, ASAP1, ASCC3, ASGR2, ATL3, ATN1, ATP2A2, ATP2A3, ATP8B4, ATRN, B2M, BACH1, BAG3, BATF, BATF2, BATF3, BCAP29, BCL2A1, BCL2L14, BEND4, BFSP2, BHLHE22, BIN2, BLK, BLZF1, BMAL2, BNC1, BNIP2, BORA, BORCS5, BST2, BTBD7, BTK, BTLA, BTN2A2, BTN3A1, BTN3A2, BTN3A3, BUB3, BZW1, BZW2, C11orf21, C16orf54, C19orf38, C1QA, C1QB, C1QC, C1R, C1RL, C1S, C1orf162, C1orf54, C2, C3AR1, C4orf50, CAB39, CACNA2D4, CALHM6, CAMSAP2, CAP1, CAPZA1, CAPZA2, CARD11, CARD16, CARM1, CARMIL2, CARNMT1, CASP1, CASP5, CASS4, CAV1, CAV2, CBLN3, CCDC141, CCDC69, CCDC88B, CCL13, CCL18, CCL19, CCL23, CCL3, CCL3L1, CCL4, CCL4L2, CCL5, CCL8, CCR1, CCR2, CCR4, CCR5, CCR6, CCR7, CCR8, CCRL2, CCT6A, CD101, CD14, CD160, CD163, CD180, CD19, CD1B, CD2, CD200R1, CD209, CD22, CD226, CD244, CD247, CD27, CD274, CD28, CD300A, CD300C, CD300LF, CD33, CD37, CD38, CD3D, CD3E, CD3G, CD4, CD40, CD40LG, CD48, CD5, CD52, CD53, CD6, CD69, CD7, CD72, CD74, CD79A, CD79B, CD80, CD84, CD86, CD8A, CD8B, CD96, CDCP1, CDH3, CDK6, CEACAM21, CEACAM4, CEBPZ, CELF2, CEP55, CERKL, CERS2, CETP, CFB, CFLAR, CFP, CHIT1, CHMP5, CHORDC1, CHUK, CIITA, CIMAP1B, CISH, CKAP2L, CLEC10A, CLEC12A, CLEC17A, CLEC1A, CLEC2D, CLEC4A, CLEC4C, CLEC4D, CLEC4E, CLEC6A, CLEC7A, CLEC9A, CLIC2, CLIC4, CLIP1, CLIP4, CLNK, CLPX, CMIP, CMKLR1, CMPK2, CNR2, COL6A5, COPS2, COPS7A, CORO1A, CORO7, COTL1, CPNE5, CPVL, CR1, CR1L, CRCP, CRKL, CRLF3, CRTAM, CSF1, CSF1R, CSF2RA, CSF2RB, CSF3R, CST7, CTLA4, CTNND1, CTSD, CTSO, CTSS, CTSW, CUL1, CXCL10, CXCL11, CXCL13, CXCL9, CXCR3, CXCR4, CXCR5, CXCR6, CXorf65, CYBB, CYBC1, CYP27B1, CYP51A1, CYRIB, CYSLTR2, CYTH3, CYTH4, CYTIP, DARS1, DBF4, DBH, DDX1, DDX18, DDX21, DDX47, DDX60, DDX60L, DEF6, DENND1C, DENND2D, DERA, DHX32, DHX58, DIAPH1, DKC1, DLEU7, DNAH8, DNAJB6, DNAJC2, DNAJC5B, DNAJC9, DNM1L, DOCK10, DOCK2, DOCK8, DOK2, DOK3, DPEP2, DSE, DSP, DTX3L, DUSP11, DUSP7, DYNC1I2, EBI3, ECPAS, EDF1, EFR3A, EGFR, EHBP1, EIF2S1, EIF3A, EIF3J, EIF4H, EIF5, ELAVL4, ELK3, ELMO1, EMB, EMG1, EMILIN2, ENPP2, ENTHD1, ENTPD1, EOMES, EPB41L3, EPHA2, EPSTI1, ERAP1, ERGIC2, ERO1A, ESF1, ESYT2, ETS1, ETV7, EVI2A, EVI2B, EVL, EXOC3L1, EXOC6B, FAM120A, FAM177B, FAM234B, FAM241A, FAM78A, FAM91A1, FASLG, FBXL18, FBXO6, FCER1G, FCER2, FCF1, FCGR1A, FCGR2A, FCGR2B, FCGR3A, FCMR, FCN1, FCRL1, FCRL2, FCRL3, FCRL4, FCRL5, FCRL6, FCRLA, FEM1B, FERMT1, FERMT3, FFAR4, FGD2, FGD3, FGL2, FGR, FKBP11, FLI1, FLT3, FLT3LG, FMNL1, FNBP1, FNDC9, FOLR2, FOSL1, FOXN2, FOXP3, FPR1, FPR3, FRMD6, FUT7, FYB1, FYN, G0S2, G3BP1, GAB3, GABARAPL1, GADD45G, GALM, GALNT3, GANC, GAPDH, GAPT, GART, GBGT1, GBP1, GBP2, GBP4, GBP5, GFI1, GHRL, GIMAP1, GIMAP2, GIMAP4, GIMAP5, GIMAP6, GIMAP7, GIMAP8, GLIPR2, GLS, GMFG, GMIP, GNA15, GNAI1, GNG12, GNG2, GNG7, GNG8, GNGT2, GNLY, GNPNAT1, GOLGA5, GOLT1B, GPBAR1, GPR132, GPR171, GPR174, GPR18, GPR183, GPR25, GPR31, GPR34, GPR55, GPR65, GPR82, GPR84, GPRIN3, GPSM3, GRAP, GRAP2, GRIN3A, GSDMC, GSDMD, GSTO1, GTF2H3, GTPBP4, GTSF1L, GYPC, GZMA, GZMB, GZMH, GZMK, GZMM, HAMP, HAPLN3, HAUS2, HAVCR2, HCK, HCLS1, HCST, HEATR1, HEATR9, HEBP1, HELZ2, HERC4, HERC5, HERC6, HERPUD2, HEXD, HIPK2, HK3, HLA-A, HLA-B, HLA-C, HLA-DMA, HLA-DMB, HLA-DOA, HLA-DOB, HLA-DPA1, HLA-DPB1, HLA-DQA1, HLA-DQA2, HLA-DQB1, HLA-DQB2, HLA-DRA, HLA-DRB1, HLA-DRB5, HLA-E, HLA-F, HLA-G, HMMR, HSD11B1, HSH2D, HTRA4, HVCN1, HYCC1, IARS1, ICAM1, ICAM2, ICAM3, ICOS, IDH3A, IDO1, IDO2, IFFO1, IFI27, IFI30, IFI35, IFI44, IFI44L, IFI6, IFIH1, IFIT1, IFIT2, IFIT3, IFIT5, IFITM1, IFITM3, IFNB1, IFNG, IFNL1, IGFLR1, IGLL5, IGSF6, IKZF1, IKZF3, IL10, IL10RA, IL12B, IL12RB1, IL15, IL15RA, IL16, IL18BP, IL18R1, IL18RAP, IL1A, IL2, IL21, IL21R, IL26, IL27, IL2RA, IL2RB, IL2RG, IL32, IL3RA, IL4I1, IL7, IL7R, IL9R, INPP1, INPP5D, INSL3, INTS13, IPCEF1, IPMK, IPPK, IQGAP1, IRF1, IRF4, IRF6, IRF7, IRF8, ISCU, ISG15, ISG20, ITFG2, ITGA3, ITGA4, ITGAE, ITGAL, ITGAM, ITGAX, ITGB1, ITGB2, ITGB7, ITK, ITM2A, ITPR3, ITPRIP, ITPRIPL2, JAK2, JAK3, JAKMIP1, JAML, JCHAIN, JMJD1C, KBTBD2, KCMF1, KCNA3, KCNAB2, KCNJ10, KCTD5, KCTD9, KDM5A, KDM5B, KIF14, KIF20B, KIF23, KIR2DL4, KLF10, KLF6, KLHDC7B, KLHL6, KLHL7, KLRB1, KLRC1, KLRC2, KLRC3, KLRC4, KLRC4-KLRK1, KLRD1, KLRG1, KLRK1, KMO, KRIT1, KRT6A, KTN1, LACTB, LAG3, LAIR1, LAIR2, LAMB3, LAMP3, LAP3, LAPTM5, LAT, LAT2, LATS2, LAX1, LCK, LCP1, LCP2, LEPROT, LGALS2, LGALS3BP, LGALS9, LILRA1, LILRA2, LILRA4, LILRA5, LILRA6, LILRB1, LILRB2, LILRB3, LILRB4, LILRB5, LIMD2, LIMS1, LINGO3, LPXN, LRRC25, LRRC8A, LSP1, LST1, LTA, LTB, LTN1, LUZP1, LY6E, LY86, LY9, LY96, LYL1, LYPLA1, LYZ, M6PR, MAFK, MAGOHB, MAP2K1, MAP3K14, MAP4K1, MAP7D1, MAPK1, MAPK6, MARS2, MASTL, MATK, MCF2L, MCMBP, MCOLN2, MEF2C, MELK, MEP1A, MET, MFN2, MFNG, MICAL1, MICALL1, MICB, MILR1, MIMS1, MIOS, MLF2, MLKL, MLLT10, MMP12, MMP19, MMP25, MNDA, MORC3, MPEG1, MPP1, MPZL2, MRC1, MRPL32, MRPL51, MRPS35, MS4A1, MS4A14, MS4A4A, MS4A4E, MS4A6A, MS4A7, MSR1, MTDH, MTPN, MVP, MX1, MX2, MYB, MYC, MYO1B, MYO1E, MYO1F, MYO1G, MYO7A, MYOF, MZB1, N4BP2L1, NAA25, NAA35, NAA38, NAMPT, NCAPD2, NCAPG2, NCF1, NCF4, NCKAP1, NCKAP1L, NCOA4, NCR1, NCR3, NDFIP2, NDRG1, NDST1, NDUFA13, NECAP1, NEDD4, NEK7, NFAM1, NFATC2, NFKB1, NFKBIE, NIBAN3, NIFK, NINJ1, NIP7, NKG7, NLRC3, NLRC4, NLRC5, NLRP3, NMI, NOC3L, NOLC1, NOM1, NOP2, NPC1, NR1H3, NR3C1, NRBF2, NRROS, NUB1, NUDCD1, NUDT15, NUGGC, NUP205, OAS1, OAS2, OAS3, OASL, OGDH, OGFR, OPN3, OPTN, OR2I1, OR52N4, OSBPL3, OSBPL8, OSCAR, OSMR, OTOA, OTOF, OTUD1, OTUD4, OTUD6B, OXNAD1, P2RX1, P2RX5, P2RX7, P2RY10, P2RY12, P2RY13, P2RY14, P2RY2, P2RY8, PABPC4, PANX1, PARP10, PARP12, PARP14, PARP15, PARP8, PARP9, PARVG, PATL1, PATL2, PCBP1, PCED1B, PDCD1, PDCD1LG2, PDE1B, PDE4B, PDE6G, PDSS1, PEAK3, PECAM1, PEX5, PGAM1, PGM2, PHB2, PICALM, PIK3AP1, PIK3CD, PIK3CG, PIK3R5, PIK3R6, PILRA, PIM2, PIP4K2C, PITPNB, PKD2L1, PLA1A, PLA2G2D, PLA2G4C, PLA2G7, PLAAT4, PLCB2, PLD4, PLEK, PLEKHF1, PLEKHN1, PLEKHO1, PLEKHO2, PLS3, PLXNC1, PML, PMM2, PMS2, PNOC, PNPLA8, PNPT1, POLR1B, POLR1F, POLR3G, POU2AF1, POU2F2, PPARD, PPFIA1, PPM1M, PPP1R16B, PPP1R2C, PPP4R1, PRAM1, PRC1, PREX1, PRF1, PRKCB, PRKD2, PRMT5, PRNP, PRPF40A, PSMA4, PSMA5, PSMA8, PSMB10, PSMB7, PSMB8, PSMB9, PSME1, PSME2, PSTPIP1, PTBP3, PTCRA, PTGDR, PTGDS, PTK6, PTPN11, PTPN12, PTPN22, PTPN6, PTPN7, PTPRC, PTPRE, PTPRJ, PUS7, PXN, PYGL, PYHIN1, RAB10, RAB11FIP5, RAB18, RAB1A, RAB22A, RAB33A, RAB37, RAB39A, RAB39B, RAC2, RAD50, RALBP1, RAMP3, RASAL2, RASAL3, RASGRP1, RASGRP2, RASGRP3, RASGRP4, RASSF2, RASSF4, RBAK, RBMS1, RBP5, RCOR1, RCSD1, REEP3, RENBP, RFTN1, RFX3, RGL4, RGS1, RGS13, RGS18, RGS20, RHEB, RHOG, RHOH, RIBC1, RIGI, RILPL2, RIMKLB, RINT1, RIOK1, RIPOR2, RNASE2, RNASE6, RND3, RNF166, RNF213, RNFT2, RSAD2, RSU1, RTN4, RTP4, RTP5, RUBCNL, RUFY4, S100A8, S100A9, S100B, S1PR4, SACK1A, SACK1B, SAMD3, SAMD9L, SAMHD1, SAMSN1, SARDH, SASH3, SCARF1, SCFD1, SCIMP, SCML4, SCO2, SCUBE1, SDAD1, SDS, SDSL, SEC23IP, SEC61B, SECTM1, SELL, SELPLG, SERPINA1, SERPINB1, SERPINB3, SERPINB4, SERPINB5, SERPINB9, SERPINE1, SERPING1, SETD3, SFMBT2, SFTPB, SGMS1, SH2B3, SH2D1A, SH2D2A, SH2D3C, SHFL, SIGLEC1, SIGLEC10, SIGLEC14, SIGLEC5, SIGLEC7, SIGLEC8, SIGLEC9, SIRPB1, SIRPB2, SIRPD, SIRPG, SIT1, SKAP2, SLA, SLA2, SLAMF1, SLAMF6, SLAMF7, SLAMF8, SLC15A3, SLC25A28, SLC25A32, SLC2A1, SLC2A5, SLC31A2, SLC38A2, SLC4A1AP, SLC6A12, SLC71A2, SLC7A1, SLC7A7, SLC8A1, SLCO2B1, SLFN12L, SLFN14, SLK, SMAP2, SMC3, SMNDC1, SMTNL1, SMURF1, SNAI3, SNX10, SNX20, SNX6, SOCS1, SOCS7, SOWAHC, SOWAHD, SP100, SP110, SP140, SPI1, SPIB, SPN, SPNS3, SPOCK2, SPRYD7, SPTLC1, SQOR, SRGN, SRP72, SRPK2, SSTR3, ST3GAL5, ST8SIA1, ST8SIA4, STAB1, STAC3, STAM, STAP1, STAT1, STAT2, STAT4, STAT5A, STK10, STK17B, STK24, STK3, STRAP, STRIP2, STX11, STX4, STYX, SUCNR1, SUN1, SUSD3, SYNE1, SYPL1, TAF1A, TAF1B, TAF2, TAGAP, TAOK3, TAP1, TAP2, TAPBP, TAPBPL, TASL, TASOR2, TAX1BP1, TBC1D10C, TBX21, TBXAS1, TCEA1, TCIRG1, TCL1A, TENT5C, TES, TESPA1, TFAM, TFEC, TGFA, TGS1, THEMIS, THEMIS2, TIFAB, TIGIT, TIMD4, TIMM23B, TIPE2, TJP1, TLR10, TLR4, TLR7, TLR8, TM6SF1, TMC6, TMC8, TMED5, TMEM106A, TMEM140, TMEM150B, TMEM156, TMEM176A, TMEM176B, TMEM185B, TMEM219, TMEM229B, TMEM244, TMEM248, TMEM273, TMEM43, TMIGD2, TMIGD3, TMOD3, TNFRSF10A, TNFRSF13B, TNFRSF14, TNFRSF17, TNFRSF1A, TNFRSF1B, TNFRSF4, TNFRSF8, TNFRSF9, TNFSF12, TNFSF13B, TNFSF14, TNFSF4, TNFSF8, TNIP3, TNKS2, TNPO3, TNRC6C, TNS4, TOX, TPK1, TPM3, TRAF1, TRAF3IP3, TRAFD1, TRANK1, TRAT1, TREM2, TREML1, TRIM14, TRIM21, TRIM22, TRIM24, TRIM69, TRPM2, TRPV2, TSHR, TSPAN32, TTC16, TTC24, TUBB6, TXK, TYMP, TYROBP, TYW1, UBA7, UBASH3A, UBD, UBE2D1, UBE2H, UBE2L6, UBE2Q2, UBE3C, UBQLN1, UBXN2A, UCHL5, UPP1, USP14, USP15, USP18, UTP4, VAMP5, VASH1, VAV1, VCAM1, VCL, VDR, VKORC1L1, VNN2, VPREB3, VPS26A, VRK2, VSIG4, VSIR, VTI1B, WAPL, WARS1, WAS, WASHC5, WASL, WBP11, WDFY4, WDR43, WIPF1, XAF1, XCL2, XCR1, XPOT, YAP1, YARS2, YBX3, YES1, YKT6, YME1L1, YRDC, YWHAG, YWHAZ, ZAP70, ZBP1, ZBTB32, ZC3H12D, ZEB2, ZMYND15, ZNF101, ZNF12, ZNF154, ZNF384, ZNF655, ZNF671, ZNF683, ZNF80, ZNF800, ZNF804A, ZNF831, ZNFX1, ZNRF2

Column: Table5.XLS-skcm_immunotherapy_47samples_2-Unnamed_0
Caption: Click here for additional data file
Genes (763): ACO2, ACTB, ACVR1C, ACVR2A, ACVR2B, ADA, ADGRE1, AIM2, ALAS1, ALCAM, AMIGO1, AMIGO2, AMIGO3, ANGPT1, ANGPT2, ANGPT4, ANOS1, AOC3, ARG1, ARG2, B2M, BATF3, BCAM, BCAN, BECN1, BGN, BID, BMPR1A, BMPR1B, BMPR2, BST2, C3, C5, CADM1, CADM2, CADM3, CADM4, CALR, CANX, CARD11, CASP1, CASP3, CASP4, CCL1, CCL11, CCL13, CCL14, CCL15, CCL16, CCL17, CCL18, CCL19, CCL2, CCL20, CCL21, CCL22, CCL23, CCL24, CCL25, CCL26, CCL27, CCL28, CCL3, CCL4, CCL5, CCL7, CCL8, CCN1, CCR1, CCR10, CCR2, CCR3, CCR4, CCR5, CCR6, CCR7, CCR8, CD109, CD14, CD19, CD1A, CD1B, CD1C, CD1D, CD1E, CD200, CD200R1, CD209, CD22, CD244, CD247, CD274, CD28, CD34, CD3D, CD3E, CD3G, CD4, CD40, CD40LG, CD44, CD48, CD68, CD70, CD72, CD74, CD79A, CD79B, CD80, CD81, CD86, CD8A, CD8B, CDH1, CDH2, CDH3, CEACAM1, CEACAM16, CEACAM19, CEACAM20, CEACAM21, CEACAM3, CEACAM4, CEACAM5, CEACAM6, CEACAM7, CEACAM8, CELA1, CERCAM, CERK, CHIT1, CHL1, CHUK, CIITA, CKLF, CLEC4E, CLEC4M, CLEC6A, CLEC7A, CLTC, CMA1, COX5A, CR1, CR2, CRADD, CRP, CSF1R, CSRP1, CTLA4, CTNNB1, CTSB, CTSE, CTSG, CTSL, CTSS, CTSV, CX3CL1, CX3CR1, CXCL1, CXCL10, CXCL11, CXCL12, CXCL13, CXCL14, CXCL16, CXCL17, CXCL2, CXCL3, CXCL5, CXCL6, CXCL8, CXCL9, CXCR2, CXCR4, CXCR6, CYBA, CYBB, CYCS, CYLD, DAXX, DDR1, DDR2, DDX17, DDX60, DES, DHX58, DIPK1B, DKK2, DLL4, DSCAM, DSTYK, ECD, ECM1, ECM2, EDN1, EDN2, EDN3, EED, EFEMP1, EFEMP2, EFNA1, EFNA2, EFNA3, EFNA4, EFNA5, EFNB1, EFNB2, EFNB3, EGR1, EPHA1, EPHA10, EPHA2, EPHA3, EPHA4, EPHA5, EPHA6, EPHA7, EPHB1, EPHB2, EPHB3, EPHB4, EPHB6, ERAP1, ERAP2, ESAM, F11R, F2R, F2RL1, FADD, FAP, FAS, FASLG, FCER1G, FCGR2B, FCGR3A, FCGRT, FCN2, FGF10, FGF2, FGFR1, FGFR2, FGFR3, FGFR4, FGFRL1, FLT1, FLT3, FLT4, FREM1, FREM2, FURIN, G6PD, GAPDH, GFI1, GNLY, GPC1, GRAP2, GRN, GZMA, GZMB, GZMK, HAVCR2, HCK, HEPACAM, HFE, HGF, HLA-A, HLA-B, HLA-C, HLA-DMA, HLA-DMB, HLA-DOA, HLA-DOB, HLA-DPA1, HLA-DPB1, HLA-DQA1, HLA-DQA2, HLA-DQB1, HLA-DRA, HLA-DRB1, HLA-E, HLA-F, HLA-G, HPRT1, HSP90AA1, HSPA1A, ICAM1, ICAM2, ICAM3, ICAM4, ICAM5, ICOS, ICOSLG, IDH1, IDH3A, IDO1, IFI30, IFIH1, IFIT1, IFIT1B, IFIT2, IFIT3, IFITM1, IFNA1, IFNA10, IFNA14, IFNA16, IFNA2, IFNA21, IFNA5, IFNA6, IFNA7, IFNAR1, IFNAR2, IFNB1, IFNE, IFNG, IFNGR1, IFNGR2, IFNK, IFNL1, IFNL2, IFNLR1, IFNW1, IGF1R, IGF2R, IKBKB, IKBKE, IKBKG, IKZF1, IL10, IL10RA, IL10RB, IL11, IL11RA, IL12A, IL12B, IL12RB1, IL12RB2, IL13, IL13RA1, IL13RA2, IL15, IL15RA, IL16, IL17C, IL17D, IL17F, IL17RA, IL17RC, IL17RD, IL17RE, IL18, IL18BP, IL18R1, IL18RAP, IL1A, IL1B, IL1R1, IL1R2, IL1RAP, IL1RN, IL2, IL20, IL20RA, IL20RB, IL21, IL21R, IL22, IL22RA1, IL23A, IL23R, IL24, IL25, IL26, IL27, IL27RA, IL2RA, IL2RB, IL2RG, IL3, IL31, IL31RA, IL32, IL33, IL33R, IL34, IL36A, IL36B, IL36G, IL36R, IL36RN, IL37, IL38, IL3RA, IL4R, IL5, IL5RA, IL6, IL6R, IL6ST, IL7, IL7R, IL9, IL9R, INSR, IRAK1, IRAK3, IREB2, IRF1, IRF2, IRF3, IRF4, IRF5, IRF6, IRF7, IRF8, IRF9, ITGAE, ITGAL, ITGAM, ITGAV, ITGAX, ITGB2, ITK, JAM2, JAM3, JAML, KDR, KIT, L1CAM, LAG3, LBP, LCK, LCP2, LDHA, LEP, LEPR, LIFR, LILRB3, LIMS1, LMBR1, LPA, LRP1, LRRK1, LRRK2, LTA, LTBP1, LTBR, LUM, LY75, LY96, MADCAM1, MALT1, MAP3K14, MAP3K8, MARCO, MCAM, MET, MICA, MICB, MIEF1, MIF, MITF, MLNR, MMD2, MMP1, MMP11, MMP12, MMP13, MMP14, MMP15, MMP19, MMP2, MMP20, MMP21, MMP28, MMP3, MMP7, MMP8, MMP9, MPL, MR1, MSR1, MUC4, MUC5AC, MYD88, NAIP, NCAM1, NCAM2, NCAN, NCR1, NDUFS3, NFAT5, NFATC1, NFATC2, NFATC3, NFATC4, NFKB1, NFKBIA, NFKBIB, NFKBIE, NFKBIZ, NFYA, NFYB, NFYC, NKIRAS1, NKIRAS2, NKRF, NLRC3, NLRC4, NLRP1, NLRP10, NLRP12, NLRP13, NLRP2, NLRP3, NLRP4, NLRP6, NLRP7, NLRP8, NLRP9, NOD1, NOD2, NOS1, NOS2, NOTCH1, NOTCH2, NRCAM, NRP1, NRP2, OGDHL, OGFR, OLR1, P4HA1, P4HA2, P4HB, PDCD1, PDCD1LG2, PDGFRA, PDGFRB, PDIA2, PDIA3, PECAM1, PGK1, PGLYRP1, PGLYRP2, PGLYRP3, PGLYRP4, PJA1, PLA2G2A, PLAAT4, PLAU, PLAUR, PLOD1, PLOD2, PLOD3, POLR1B, POLR2A, PPARG, PPARGC1A, PPBP, PPIA, PRF1, PROCR, PSMB10, PSMB8, PSMB9, PSME1, PSME2, PSME3, PTAFR, PTEN, PTGS2, PTK2, PTPRC, PTX3, PYCARD, PYDC1, RAC2, RARA, RARB, RARG, RBP5, REG3G, RELA, RELB, RFX5, RIGI, ROBO1, ROBO2, ROBO3, RPL19, RPLP0, RXFP1, S100A1, S100A10, S100A11, S100A12, S100A13, S100A14, S100A2, S100A3, S100A5, S100A6, S100A7, S100A7A, S100A8, S100A9, S100B, S100P, S100Z, S1PR1, S1PR2, SAA1, SAA2, SDC1, SDC2, SDC3, SDC4, SDHA, SDK1, SELL, SEMA3A, SEMA3B, SEMA3C, SEMA3D, SEMA3E, SEMA3F, SEMA3G, SEMA4A, SEMA4B, SEMA4C, SEMA4D, SEMA4F, SEMA4G, SEMA5A, SEMA5B, SEMA6A, SEMA6B, SEMA6C, SEMA6D, SEMA7A, SIGLEC14, SIX2, SKIC2, SLAMF1, SLAMF6, SLAMF7, SLIT1, SLIT2, SLPI, SMAD3, SMAGP, SMURF2, SOCS1, SOCS3, SOD1, SORT1, SP1, SPI1, SPN, SSTR1, SSTR2, STAT1, STAT3, SYK, TACR1, TAFA1, TAFA2, TAFA3, TAFA4, TANK, TAP1, TAP2, TAPBP, TAPBPL, TCF4, TCF7L2, TEC, TEK, TGFB1, TGFBR1, TGFBR2, TGFBR3, THAP12, THBS1, THRA, THRB, TICAM1, TICAM2, TIE1, TIMP1, TIMP2, TIMP3, TIMP4, TK2, TLR1, TLR10, TLR2, TLR3, TLR4, TLR5, TLR6, TLR7, TLR8, TLR9, TNF, TNFAIP3, TNFRSF10A, TNFRSF10B, TNFRSF10C, TNFRSF10D, TNFRSF11A, TNFRSF11B, TNFRSF12A, TNFRSF13B, TNFRSF13C, TNFRSF14, TNFRSF17, TNFRSF18, TNFRSF19, TNFRSF1A, TNFRSF1B, TNFRSF21, TNFRSF25, TNFRSF4, TNFRSF6B, TNFRSF8, TNFRSF9, TNFSF10, TNFSF11, TNFSF12, TNFSF13, TNFSF13B, TNFSF14, TNFSF15, TNFSF18, TNFSF4, TNFSF8, TNFSF9, TP53, TRAF3, TRIM22, TRIM27, TRIM46, TRIM5, TRIM69, TRPC4AP, UBA1, UBR1, UBXN1, ULBP1, ULBP2, VCAM1, VCAN, VEGFA, VIM, VTN, WNT5A, XCL1, XCR1, ZAP70, ZC3HAV1
